Paper: PMC4683939 (part 1 of 4)
Gene lists read by software from the paper's tables and supplementary files (Rummagene). Names were converted to human gene symbols, whatever the organism studied; row order is not kept.

Column: 40478_2015_266_MOESM4_ESM.xlsx-PAs-Symbol
Genes (818): A2M, ABCA1, ABCC3, ACTA2, ACTN1, ADA2, ADAMTS9, ADAP2, ADGRA3, ADGRG1, AEBP1, AEN, AFAP1, AFAP1L2, AHNAK, AIF1, AKAP13, AKNA, AKR1C3, ALDH1A3, ALOX5AP, ANG, ANGPT2, ANGPTL2, ANKFY1, ANKRD10, ANKRD20A1, ANKRD35, ANO6, ANTXR1, ANXA1, ANXA2, ANXA5, APBB1IP, APCDD1, APCDD1L, APLNR, APOC1, APOD, APOL3, ARHGAP15, ARHGAP22, ARHGDIB, ARHGEF6, ASAP3, ASCC2, ASCL1, ASIC1, ASIC4, ASTN2, ATP10B, ATP2B4, ATP6V0E1, AXL, AZGP1, B2M, BAALC, BAG3, BAMBI, BARD1, BCAN, BCAT1, BCHE, BEST3, BGN, BLM, BMP7, BMP8B, BRINP3, BTG2, BTG3, BTN3A1, BTN3A2, BTN3A3, C1QA, C1QB, C1QC, C1QL1, C1QTNF1, C1QTNF5, C1R, C1RL, C1S, C1orf162, C1orf54, C2CD2, C3, C5orf15, CADM4, CALCRL, CANX, CAPN5, CARD8, CASP1, CAT, CAV1, CAV2, CC2D1A, CCDC102A, CCDC50, CCDC9B, CCL2, CCL3, CCL3L1, CCL3L3, CCL4L1, CCL4L2, CCL5, CCN2, CCND1, CCND2, CD14, CD151, CD163, CD248, CD302, CD44, CD59, CD63, CD68, CD69, CD74, CD84, CD86, CD93, CD99, CDC42SE1, CDH11, CDH19, CDK6, CDKN1A, CDKN2A, CDKN2B, CDKN2C, CEBPB, CEBPD, CFH, CFI, CGNL1, CH25H, CHAD, CHI3L2, CHL1, CHST3, CKLF, CLIC1, CLIC4, CMTM3, CMTM6, CMTM8, CMYA5, CNN3, COL11A1, COL15A1, COL16A1, COL18A1, COL1A1, COL1A2, COL20A1, COL3A1, COL4A1, COL4A2, COL5A1, COL5A2, COL8A1, COL8A2, COL9A1, COL9A2, COLEC12, COMT, CPNE3, CPVL, CREB3L2, CRISPLD1, CRISPLD2, CSF1R, CSF2RA, CSF3R, CSK, CSMD3, CSPG4, CSRP2, CTHRC1, CTNNA1, CTSC, CTSK, CTSO, CX3CR1, CXCL16, CXCR4, CYB5R3, CYBA, CYBB, CYFIP1, CYP1B1, CYP2U1, CYTH4, DAB2, DAG1, DBX2, DCN, DDR1, DDR2, DECR1, DENND2A, DERA, DHRS3, DHRS7, DIRAS3, DLC1, DLL1, DNASE2, DNER, DOCK1, DOCK11, DOCK2, DPYSL3, DRAM1, DSE, DTNA, DUSP1, DYNLT1, ECM1, ECM2, ECRG4, EDNRA, EFEMP2, EGR2, EHD4, ELF1, EMILIN2, EML3, EMP1, EMP3, ENG, ENTPD1, EPN2, ERAP2, ERBB3, ETS1, EVI2B, EXOG, EXOSC10, F13A1, FABP5, FABP7, FAM111A, FAM20C, FAM89A, FBLN5, FBN3, FBXO32, FCER1A, FCER1G, FCGBP, FCGR2A, FCGRT, FERMT1, FERMT2, FERMT3, FGD2, FGD3, FJX1, FKBP5, FLNC, FOS, FOXC1, FPR1, FREM2, FRZB, FSTL1, FXYD5, FYB1, FYN, GAA, GAD1, GADD45A, GADD45B, GAL3ST1, GALK1, GALNT10, GALNT13, GALNT15, GAPT, GBP1, GBP2, GFAP, GIMAP4, GIMAP7, GIMAP8, GLDC, GLG1, GLIS3, GNA12, GNAI2, GNG12, GNPTAB, GNS, GOLIM4, GOLM1, GPNMB, GPR17, GPR183, GPR34, GPX1, GPX3, GRAMD2A, GRN, GSN, GSTK1, GSTM1, GSTM2, GUCD1, GYPC, H4C12, HAMP, HAP1, HAVCR2, HBEGF, HCLS1, HCST, HDAC1, HELZ2, HERC5, HEXB, HEY2, HFE, HIP1, HLA-A, HLA-B, HLA-C, HLA-DMA, HLA-DMB, HLA-DOA, HLA-DPA1, HLA-DQA1, HLA-DQB1, HLA-DRA, HLA-DRB1, HLA-DRB3, HLA-DRB4, HLA-E, HLA-F, HLA-G, HNMT, HSPA6, HSPB1, HTRA1, ID1, ID3, IDH1, IER3, IFI16, IFI30, IFI35, IFI44, IFI6, IFIT3, IFITM1, IFITM2, IFITM3, IFNGR1, IFNGR2, IGDCC4, IGF2BP2, IGFBP2, IGFBP3, IGFBP5, IGFBP7, IGLL1, IGSF6, IGSF9B, IL10RB, IL13RA1, IL17RB, IL18BP, IL1B, IL1RAP, INAVA, INMT, INPPL1, IRAK1, IRF1, IRF8, IRF9, IRX2, ISG20, ITGA10, ITGA3, ITGAV, ITGB1, ITGB2, ITGB4, ITGB5, ITM2C, ITPR2, ITPR3, ITPRID1, JAG1, JUN, KANK1, KCNIP1, KCNJ16, KCNMA1, KCNMB1, KCNQ2, KDELR2, KLF6, KLRC2, KLRC3, KRTCAP2, KYNU, LAMA4, LAMB2, LAMC1, LAMC3, LAMP1, LAPTM5, LCP1, LDLRAD3, LEPROT, LFNG, LGALS1, LGALS3, LGALS3BP, LHFPL2, LILRB4, LIMS1, LITAF, LMCD1, LMO2, LOXL3, LPAR6, LPL, LPP, LRIG1, LRP1, LRP10, LRP4, LRP5, LRRK2, LST1, LTBP3, LUM, LY86, LY96, LYL1, LYPD1, LYZ, MAFB, MAN1C1, MAOB, MAP3K20, MAPRE1, MARCKS, MASP1, MATN2, MCL1, MCUB, MEGF11, MERTK, MFNG, MGAT1, MGP, MIDN, MLEC, MPZL1, MS4A6A, MS4A7, MSN, MT1A, MT1E, MT1M, MT2A, MTHFD2, MTMR11, MUC1, MVP, MXRA5, MXRA7, MYC, MYH9, MYOF, MYRFL, NACC2, NAV1, NAV2, NAXE, NBPF11, NBPF14, NCAM2, NECAP2, NECTIN2, NES, NEU4, NFKBIZ, NIBAN1, NIBAN2, NKX2-2, NLGN3, NLGN4X, NMB, NME4, NMI, NOTCH1, NPAS3, NPC2, NPEPL1, NRP1, NTN1, NTNG1, NTRK2, NUDT5, NXPH1, OLFML3, OLIG1, OLIG2, OLR1, OSBPL5, OSMR, OXTR, P2RY13, P3H2, PABPC1, PALLD, PAM, PAMR1, PAPSS2, PARP10, PARP12, PARP14, PARP4, PARP9, PARVG, PBX3, PCOLCE2, PDE4B, PDGFRA, PDGFRB, PDLIM1, PDPN, PDZD2, PFKFB3, PFN1, PHF11, PHLDA1, PHLDB1, PID1, PIEZO1, PLA2G2A, PLAAT1, PLAAT4, PLAT, PLAU, PLCG2, PLEK, PLEKHA2, PLEKHA4, PLEKHH2, PLIN2, PLIN3, PLOD1, PLOD2, PLOD3, PLPP4, PLSCR3, PLSCR4, PMP2, PODXL, POSTN, PPP1R14B, PPP1R18, PRCP, PRDX4, PRKCA, PRKD1, PROM1, PROS1, PRRX1, PRSS23, PSMB8, PSMB9, PSME1, PSME2, PTBP1, PTGFRN, PTPN6, PTPRE, PTPRZ1, PTTG1, PTTG1IP, PXDN, PYCARD, PYGL, QPRT, QSOX1, RAB31, RAB32, RAB34, RAB3IP, RAC2, RADX, RAMP1, RARRES1, RARRES2, RASSF4, RBMS1, RBP1, RCAN1, RDH10, RGS1, RGS10, RHBDF1, RHBDF2, RHOC, RHOJ, RIN2, RNASE2, RNASE4, RNASE6, RNASET2, RND2, RNF135, RPAIN, RPN2, RPS2, RPS27L, RRBP1, RTKN, RUNX1, RXRA, S100A10, S100A11, S100A16, S100A4, S100A6, S1PR3, SAPCD2, SAT1, SCARA3, SCD5, SCIN, SCN9A, SCPEP1, SCRG1, SCUBE2, SEC11A, SEC61A1, SELENON, SEMA3E, SEMA4B, SEMA5A, SERPINA1, SERPINA3, SERPINA5, SERPINB6, SERPINE2, SERPING1, SFRP2, SFRP4, SGK1, SGSH, SH2B3, SH3BP4, SHC1, SIGLEC10, SIL1, SIPA1, SIPA1L2, SLC11A1, SLC12A9, SLC15A3, SLC16A3, SLC25A43, SLC2A5, SLC35F1, SLC39A1, SLC40A1, SLC43A3, SLC44A2, SLC44A3, SLC7A7, SLC9A9, SLCO2B1, SMAD3, SMN1, SMOC1, SNX22, SOCS3, SOWAHC, SOX10, SOX13, SOX2, SOX21, SOX6, SOX8, SP110, SPARC, SPOCD1, SPRED1, SPRY1, SPRY4, SRGN, SRPX, SRPX2, SSR4, ST6GAL1, STAB1, STAT1, STAT3, STEAP3, STING1, STK32B, STOM, STON1, SUCLG2, SULF1, SULF2, SUSD1, SVIL, SYK, SYNM, SYTL4, TAGLN, TAGLN2, TANC1, TAP1, TBC1D14, TBXAS1, TCEA3, TCF12, TCIRG1, TCTN1, TENT5A, TFPI, TGFBI, TGFBR2, TGIF1, THBS4, TIMP1, TIMP2, TIMP3, TIMP4, TLN1, TLR5, TLR7, TM4SF1, TMBIM4, TMCO1, TMEM100, TMEM119, TMEM255A, TMEM43, TNC, TNF, TNFRSF10B, TNFRSF14, TNFRSF19, TNFRSF1A, TNFRSF21, TNFSF13B, TNIK, TNS3, TP53I13, TP53I3, TP53INP1, TPM1, TPM2, TPP1, TPST1, TRAF3IP2, TRAM2, TRH, TRIM22, TRIM47, TRIOBP, TRIP6, TRPM8, TSPAN6, TSPO, TWSG1, TYK2, TYROBP, UBA7, UBE2L6, UGDH, UGP2, UST, VAMP5, VAMP8, VASH1, VCAN, VCL, VIM, VKORC1, VSIG4, VSIR, VWA1, VWA5A, VWF, WAS, WDR6, WEE1, WIPF1, WLS, WSB1, WSCD1, XPR1, YBX3, ZC3HAV1, ZCCHC24, ZFP36, ZFP36L1, ZFP36L2, ZMAT3, ZMIZ1, ZNF217, ZNF462

Column: 40478_2015_266_MOESM4_ESM.xlsx-PAs-Symbol_1
Genes (739): AAK1, ABCB9, ABCG4, ABHD8, ABLIM2, ABTB3, ACBD7, ACOT7, ACTL6B, ADAM11, ADAP1, ADARB1, ADCY1, ADD3, AFF2, AFF3, AFTPH, AGAP3, AKAP7, ALDH1A1, ALDOA, ALDOC, AMER2, AMPH, ANKRD29, ANKRD34A, ANKRD9, ANLN, AP2A2, AP3B2, AP3M2, APLP1, ARHGDIG, ARHGEF12, ARHGEF7, ARK2C, ARL3, ARPP21, ART3, ASNS, ASPA, ASPH, ASPHD1, ASPHD2, ATL1, ATP1B1, ATP2B1, ATP2B2, ATP2B3, ATP5MJ, ATP6V0A1, ATP6V0C, ATP6V1A, ATP6V1B2, ATP6V1C1, ATP6V1E1, ATP6V1G2, ATP6V1H, ATP9A, ATPAF1, ATXN7L3, AUTS2, AVPI1, B3GNT6, BAIAP2, BASP1, BBS7, BCAP29, BDNF, BEND6, BEX1, BEX2, BEX5, BHLHE22, BIN1, BRI3BP, BRSK1, BRSK2, BSN, BTBD3, BTBD8, C14orf132, C17orf75, C1QTNF4, C1orf115, CA11, CA2, CA4, CABP1, CACNA1I, CACNB2, CACNB3, CACNG2, CACNG3, CADPS, CADPS2, CALB2, CALM1, CALM3, CALN1, CALY, CAMK1D, CAMK2B, CAMK2G, CAMK2N2, CAMKK2, CAMKV, CAMTA1, CAP2, CAPN3, CARMIL2, CCDC136, CCKBR, CCNI, CCP110, CD24, CD99L2, CDH12, CDH18, CDK5, CDK5R1, CDK5R2, CDKN2D, CDR2L, CDS1, CELF2, CELF3, CELF4, CELSR3, CEND1, CEP15, CHD5, CHGA, CHGB, CHN1, CHN2, CKB, CKMT1A, CKMT1B, CLCA4, CLDN11, CLSTN3, CLTA, CLTB, CMAS, CNDP1, CNIH2, CNST, CNTFR, CNTN2, CNTN6, CNTNAP1, CNTNAP2, CNTNAP4, COPG2, CORO2B, COX7A1, CPEB1, CPEB3, CPLX1, CPLX2, CPNE6, CRY2, CRYM, CTIF, CUX2, CYCS, CYFIP2, CYP26B1, CYP4X1, DAAM2, DACH1, DBNDD2, DCLK1, DGKB, DHCR24, DHPS, DIPK2A, DIRAS2, DLG2, DLG4, DMTN, DNAJA4, DNAJB2, DNAJB6, DNM1, DNM3, DOC2A, DOK6, DSTYK, DUSP8, DYNC1I1, ECPAS, EEF1A2, EFHD1, EFR3A, EIF4A2, EIF4E3, ELAPOR2, ELAVL2, ELAVL3, ELAVL4, ELMO1, ELOVL4, ENO2, ENPP2, ENSA, EPB41L1, EPB41L3, EPHA4, EPM2AIP1, EPS15, ERC2, ERICH3, ERMN, ESRRG, ETNPPL, FAAH, FAIM2, FAM107B, FAM131A, FAM171A1, FAM234B, FAM241B, FBXL16, FBXW7, FGF12, FGF9, FGFR3, FKBP2, FNBP1, FNDC5, FRMPD4, FRRS1L, FRS3, FSTL5, FUT9, G3BP2, GABARAPL1, GABBR2, GABRA1, GABRA2, GABRB1, GABRB3, GABRD, GABRG2, GAD2, GALNT9, GARIN5A, GARNL3, GAS7, GFOD1, GFOD2, GFRA2, GHITM, GJB6, GJC2, GLCE, GLDN, GLRA2, GLS, GLS2, GNAO1, GNB5, GNG3, GOLGA7B, GOLT1A, GOT1, GOT2, GPR137C, GPR22, GPR37, GPR83, GPRASP2, GRIN1, GRIN2C, GRM1, GRM2, GRM3, GUCY1A1, H4C3, HAGH, HAPLN4, HES5, HK1, HLF, HMGCLL1, HNRNPU, HOMER1, HOOK1, HOXD1, HPCA, HPCAL1, HPCAL4, HPRT1, HSD17B6, HSPH1, HYCC2, IDH3A, INA, ING3, INPP5A, INPP5J, INSIG1, INSM1, IPCEF1, ISLR2, ITPKA, ITPR1, JADE1, JPH3, KBTBD11, KCNA1, KCNIP4, KCNJ12, KCNJ6, KCNK1, KCNK4, KCNMA1, KCNN2, KCNQ2, KCNT1, KCTD2, KCTD8, KIAA0319, KIAA0513, KIAA1549L, KIF1A, KIF1B, KIF21A, KIF5C, KIFC2, KIT, KLC1, KLHL3, KLK6, KLK7, KNDC1, KRT17, KRT222, LAMP5, LANCL1, LARP6, LGI1, LGI3, LHFPL4, LHPP, LIMCH1, LIN7B, LINGO2, LPAR1, LRP11, LRRC3B, LY6E, MADD, MAG, MAGEE1, MAL, MAL2, MAP1A, MAP1LC3A, MAP2K1, MAP2K4, MAP4, MAP6D1, MAP7, MAP7D2, MAPK1, MAPK11, MAPK6, MAPK8IP1, MAPK8IP2, MAPK8IP3, MAPK9, MAPRE3, MAPT, MAST1, MATCAP2, MATK, MBP, MDH1, MEF2D, MICAL2, MICU3, MKX, MLLT11, MMP24, MOAP1, MOBP, MPP2, MRAP2, MTMR7, MTURN, MYBPC1, MYOM2, MYRIP, MYT1L, NAP1L3, NAP1L5, NAPB, NAV3, NBEA, NBPF20, NCDN, NCEH1, NCOA7, NCS1, NDEL1, NDP, NDRG2, NDRG3, NDRG4, NDST3, NECAB1, NECAP1, NEDD4L, NEFH, NEFL, NEFM, NELL1, NELL2, NEUROD2, NKX6-2, NMNAT2, NMT2, NNAT, NOL4, NPTN, NPTX1, NPTXR, NR1D2, NREP, NRIP2, NRIP3, NRN1, NRSN1, NRXN1, NSF, NSG1, NTSR2, NUAK1, OGDHL, OLFM1, OLFM3, OPA1, OPALIN, OPRL1, OTUB1, OXR1, PACSIN1, PAK1, PAK5, PAK6, PALM2AKAP2, PANX2, PAQR6, PARD6A, PAX6, PC, PCP4, PDE1A, PDE1B, PDIA2, PDPK1, PDS5B, PDXK, PDXP, PDZD4, PELI3, PENK, PER2, PFKP, PGBD5, PGM2L1, PHYHIP, PI4KA, PIN1, PIP4P2, PIP5K1C, PITHD1, PLCH1, PLCH2, PLCL2, PLCXD1, PLEKHA1, PLP1, PNCK, PNMA3, PNMA6A, POLR2I, PPFIA4, PPIP5K1, PPM1E, PPM1H, PPP1R13B, PPP1R14A, PPP1R16B, PPP1R1A, PPP1R1B, PPP1R3F, PPP2CB, PPP2R2C, PPP2R5B, PPP3CA, PPP3CB, PPP3R1, PPP4R4, PRDM8, PRDX5, PREPL, PRKCB, PRKCE, PRKCG, PRKCZ, PRNP, PRRG1, PRRT1, PRRT2, PRSS3, PSD3, PTGDS, PTGES2, PTPN20, PTPRN, PTPRR, PVALB, QDPR, RAB11FIP4, RAB11FIP5, RAB26, RAB37, RAB40B, RAB40C, RAB6B, RALGPS1, RALYL, RANGAP1, RAP1GAP, RAP1GAP2, RAPGEF4, RASGRP1, RASL11B, RASSF6, RASSF7, RBFOX1, RBFOX2, RCAN2, RELL2, RELN, RGS7, RGS7BP, RIMS1, RIMS2, RIMS3, RIMS4, RNASE1, RNF41, ROGDI, RORB, RPRML, RPS6KA5, RTN1, RTN3, RTN4, RTN4R, RUNDC3A, RUNDC3B, RWDD1, RYR2, S1PR5, SAMD14, SBK1, SCAMP5, SCN1B, SCN2A, SCN2B, SCOC, SEC14L5, SEMA4D, SERP2, SERPINI1, SEZ6, SEZ6L2, SFRP1, SGPP2, SGSM1, SH3GL2, SH3GL3, SH3GLB2, SH3PXD2A, SHANK2, SHANK3, SHISAL1, SHROOM3, SHTN1, SLC12A2, SLC12A5, SLC17A6, SLC17A7, SLC25A12, SLC25A22, SLC2A3, SLC31A2, SLC32A1, SLC35B4, SLC45A3, SLC5A11, SLC6A15, SLC6A17, SLC8A2, SLC9A6, SLCO1A2, SLCO3A1, SLITRK4, SLN, SNAP25, SNAP91, SNCA, SNCAIP, SNCB, SNCG, SNPH, SNRNP25, SNRPN, SNU13, SNURF, SOWAHA, SPHKAP, SPINT2, SPIRE2, SPMIP6, SPRYD3, SPTBN4, SRGAP3, SRRM4, SS18L1, SSTR2, SSX2IP, ST18, ST8SIA3, STAU2, STEAP2, STK39, STMN1, STMN2, STMN4, STOX2, STX1A, STXBP1, STXBP6, SUCLA2, SULT4A1, SV2A, SV2B, SVEP1, SVOP, SYBU, SYN1, SYN2, SYNGR1, SYNGR3, SYNJ1, SYNPR, SYP, SYT1, SYT13, SYT4, SYT7, TAGLN3, TBC1D9, TCEAL7, TCERG1L, TEF, TERF2IP, TF, THOC3, TLE5, TMEM125, TMEM130, TMEM132A, TMEM144, TMEM145, TMEM151A, TMEM160, TMEM178A, TMEM25, TMEM266, TMEM35A, TMEM59L, TMEM74, TMEM98, TMTC2, TOLLIP, TPD52, TPM1, TPPP, TPRG1L, TRIM2, TRIM37, TRIM9, TSPAN5, TSPYL1, TSPYL4, TTC9B, TUBA1C, TUBA3D, TUBA4A, TUBB2A, TUBB3, TUBB4B, TULP4, UBA52, UNC13C, UNC5A, UQCRH, VAMP1, VAMP2, VIPR1, VSNL1, VSTM2L, WASF3, WDR47, XK, XKR4, YPEL2, YPEL4, YWHAG, YWHAH, YWHAZ, ZC2HC1A, ZCCHC12, ZDHHC11, ZFAND5, ZFYVE21, ZNF365, ZNF385B, ZNF536, ZNF653, ZYG11B

Column: 40478_2015_266_MOESM4_ESM.xlsx-PAs_v_Cerebellum-Symbol
Genes (991): A2M, AADAT, AASS, ABCA1, ABCC3, ACKR3, ACTA2, ACTN1, ACTN4, ADA2, ADAMTS9, ADAP2, ADGRA3, ADGRF5, ADGRG1, ADM, AEBP1, AEN, AFAP1, AFAP1L2, AGRN, AHNAK, AIF1, AKAP13, AKNA, AKR1C3, ALCAM, ALDH4A1, ALOX5AP, AMY1A, ANG, ANGPT2, ANKFY1, ANKRD20A1, ANKRD35, ANO6, ANOS1, ANTXR1, ANXA1, ANXA2, ANXA5, AP3B1, APBB1IP, APCDD1, APCDD1L, APLNR, APOC1, APOD, APOL3, ARHGAP1, ARHGAP15, ARHGAP17, ARHGDIA, ARHGDIB, ARHGEF10, ARHGEF6, ARID5B, ARNT2, ASAP1, ASAP3, ASCC2, ASCL1, ASIC4, ASTN1, ATOH8, ATOX1, ATP10B, ATP2B4, ATP6V0E1, AXL, AZGP1, B2M, BAALC, BAG3, BAMBI, BARD1, BATF3, BCAN, BCAS1, BCAT1, BCHE, BEST1, BEST3, BGN, BHLHE40, BLM, BMP2, BMP7, BMP8B, BRINP3, BTG2, BTG3, BTN3A1, BTN3A2, BTN3A3, C1QA, C1QB, C1QC, C1QL1, C1QTNF1, C1R, C1RL, C1S, C1orf162, C1orf198, C2CD2, C3, C5orf15, CADM4, CANX, CAP1, CAPN5, CASP1, CAT, CAV1, CAV2, CBX5, CC2D1A, CCDC102A, CCDC14, CCDC50, CCDC9B, CCL2, CCL3, CCL3L1, CCL3L3, CCL4L2, CCL5, CCN1, CCN2, CCND1, CCND2, CD14, CD151, CD163, CD248, CD302, CD34, CD44, CD59, CD63, CD68, CD69, CD74, CD81, CD82, CD84, CD86, CD9, CD93, CD99, CDC14B, CDC42SE1, CDH11, CDH13, CDH19, CDK6, CDKN1A, CDKN2A, CDKN2B, CDKN2C, CEBPA, CEBPB, CEBPD, CFD, CFH, CFI, CGNL1, CHAD, CHI3L2, CHL1, CHST15, CHST3, CHST9, CIB1, CITED1, CKLF, CLIC1, CLIC4, CLIP2, CMIP, CMTM3, CMTM8, CMYA5, CNN3, COCH, COL11A1, COL15A1, COL16A1, COL18A1, COL1A1, COL1A2, COL20A1, COL3A1, COL4A1, COL4A2, COL5A1, COL5A2, COL8A1, COL9A1, COL9A2, COLEC12, CPQ, CPVL, CREB3L2, CRISPLD1, CRISPLD2, CRTAP, CSF2RA, CSF3R, CSK, CSMD3, CSPG4, CSPG5, CSRNP1, CSRP2, CTHRC1, CTNNA1, CTSC, CTSK, CTSO, CTXN1, CUEDC1, CX3CR1, CXCL16, CXCR4, CYB5R3, CYBA, CYBB, CYBC1, CYFIP1, CYP1B1, CYP27A1, CYTH4, DAB2, DBX2, DCLK2, DCN, DDR1, DDR2, DENND2A, DHRS3, DIRAS3, DLC1, DLL1, DLL3, DNASE2, DOCK1, DOCK10, DOCK11, DOCK2, DPYSL3, DRAM1, DSE, DTNA, DUSP6, DYNLT1, E2F3, ECM1, ECRG4, EDNRA, EEIG1, EFEMP2, EFNB3, EFS, EGR2, EGR3, EHD4, EIF4A1, ELF1, ELFN2, EMID1, EMILIN2, EML3, EMP1, EMP3, ENDOD1, ENG, ENTPD1, EPB41L2, EPN2, ERAP2, ERBB3, ETS1, ETV6, EVI2B, EXOG, EXTL1, F12, F13A1, F3, FABP5, FAM111A, FAM162B, FAM20C, FAM89A, FARP1, FBLN5, FBN3, FBXO32, FCER1A, FCER1G, FCGBP, FCGR2A, FCGRT, FERMT1, FERMT2, FERMT3, FGD2, FGD3, FHL2, FJX1, FKBP1A, FKBP5, FLNC, FOS, FOXC1, FPR1, FREM2, FRZB, FSTL1, FXYD5, FYB1, FYN, FZD4, G6PC3, GAA, GAB2, GAD1, GADD45A, GADD45B, GAL3ST1, GALK1, GALNT10, GALNT15, GAPT, GBA1, GBP1, GBP2, GBP4, GFAP, GIMAP4, GIMAP6, GIMAP7, GIMAP8, GLDC, GLIPR1, GLIS3, GLMP, GMFG, GNA12, GNAI2, GNG12, GNPTAB, GNS, GOLIM4, GOLM1, GPNMB, GPR17, GPR183, GPR34, GPX1, GPX3, GRAMD2A, GRAP, GRN, GSN, GSTK1, GSTO2, GSTT2, GYPC, H2BC12, HAMP, HAP1, HAUS7, HAVCR2, HCK, HCLS1, HCST, HDAC1, HELZ2, HERC5, HERC6, HES4, HEXB, HEY2, HFE, HIP1, HIP1R, HLA-A, HLA-B, HLA-C, HLA-DMA, HLA-DMB, HLA-DOA, HLA-DPA1, HLA-DQA1, HLA-DQB1, HLA-DRA, HLA-DRB1, HLA-DRB3, HLA-DRB4, HLA-DRB5, HLA-E, HLA-F, HLA-G, HMG20B, HMGA1, HMOX1, HSP90B1, HSPA6, HSPB1, HTATIP2, HTRA1, ID1, ID3, IDH1, IDH2, IER3, IFI16, IFI30, IFI35, IFI44, IFI6, IFIT3, IFITM1, IFITM2, IFITM3, IFNGR2, IGDCC4, IGF2BP2, IGFBP2, IGFBP3, IGFBP4, IGFBP5, IGFBP7, IGLL1, IGSF6, IGSF9B, IL10RB, IL13RA1, IL17RB, IL18BP, IL1B, IL1RAP, INAVA, INF2, INMT, INPPL1, IRAK1, IRF1, IRF8, IRF9, IRX2, ISG15, ISG20, ISLR, ITGA10, ITGA3, ITGA5, ITGB1, ITGB2, ITGB4, ITGB5, ITM2C, ITPR2, ITPR3, ITPRID1, IVD, JAG1, JUN, JUNB, KANK1, KCNF1, KCNIP1, KCNIP3, KCNMA1, KCNMB1, KCNQ2, KCNT2, KDELR2, KHDRBS3, KIF13B, KLRC2, KLRC3, KRTCAP2, KYNU, LAMA4, LAMB2, LAMC3, LAMP1, LAMP2, LAPTM5, LASP1, LAT2, LBH, LCP1, LDB2, LEPROT, LGALS1, LGALS3BP, LGMN, LHFPL2, LILRB4, LIMS1, LITAF, LMNA, LMO2, LMO4, LOXL3, LPAR5, LPAR6, LPP, LPXN, LRIG1, LRP1, LRP10, LRP4, LRP5, LRRC4C, LRRCC1, LRRK2, LST1, LTBP3, LUM, LY6H, LY86, LY96, LYL1, LYPD1, LYZ, LZTS1, MAFB, MAN1C1, MAN2B2, MANF, MAOA, MAOB, MAPRE1, MATN2, MBP, MCL1, MCUB, MERTK, MFGE8, MFNG, MGAT1, MGP, MIDN, MLEC, MOXD1, MPZL1, MPZL2, MS4A6A, MS4A7, MSN, MT1A, MT1E, MT1M, MT2A, MTHFD2, MTMR11, MUC1, MVP, MX1, MXRA5, MXRA7, MYC, MYH9, MYOF, MYRFL, NACC2, NAV1, NAXE, NCALD, NCAM2, NCAN, NECAP2, NECTIN2, NECTIN3, NEK6, NES, NEU4, NFKBIZ, NIBAN1, NKX2-2, NLGN3, NLGN4X, NMB, NME4, NMI, NNMT, NOTCH1, NPAS3, NPC2, NPL, NPTX2, NRCAM, NRP1, NT5DC3, NT5E, NTN1, NTN4, NTNG1, NTRK2, NUCB1, NUDT5, NXPH1, OAF, OCIAD2, OLFML3, OLIG1, OLIG2, OLR1, OSBPL10, OSBPL5, OSMR, OXTR, P2RX7, P2RY13, P3H2, PALLD, PAM, PAMR1, PAPSS2, PARP10, PARP12, PARP14, PARP4, PARP9, PARVG, PBX3, PCDH17, PCDH19, PCDH20, PCDH7, PCED1B, PCOLCE2, PCSK1, PCYOX1, PDE4B, PDE7B, PDE8B, PDGFC, PDGFRA, PDGFRB, PDLIM1, PDLIM7, PDPN, PDZD2, PFKFB3, PFN1, PGAP6, PHF11, PHLDA1, PHLDB1, PID1, PIEZO1, PKNOX2, PLA2G2A, PLAAT1, PLAAT4, PLAC8, PLAT, PLAU, PLCB2, PLCE1, PLCG2, PLEK, PLEKHA2, PLEKHA4, PLIN2, PLIN3, PLLP, PLOD1, PLOD2, PLOD3, PLPP3, PLPP4, PLPPR5, PLSCR3, PMEPA1, PMP2, PODXL, POFUT1, POSTN, POU3F2, PPFIBP1, PPFIBP2, PPM1M, PPP1R14B, PPP1R18, PRDX4, PRICKLE2, PRKCA, PRKD1, PRMT2, PROM1, PROS1, PRRX1, PRSS23, PSMB8, PSMB9, PSME2, PSRC1, PTBP1, PTGFRN, PTP4A3, PTPN13, PTPN6, PTPRE, PTPRF, PTPRO, PTPRZ1, PTTG1, PTTG1IP, PXDN, PXYLP1, PYGL, QPRT, QSOX1, RAB29, RAB31, RAB32, RAB3IL1, RAC2, RADX, RAMP1, RARRES1, RARRES2, RASSF4, RBMS1, RBP1, RCAN1, RDH10, RFTN1, RGS1, RGS10, RHBDF1, RHBDF2, RHBDL3, RHOBTB3, RHOC, RHOJ, RIN2, RNASE2, RNASE4, RNASE6, RNASET2, RND2, RNF130, RPAIN, RPN2, RPS2, RPS27L, RRBP1, RTKN, RUNX1, RXRA, S100A1, S100A10, S100A11, S100A13, S100A16, S100A4, S100A6, S1PR3, SAPCD2, SASH1, SAT1, SATB2, SCARA3, SCD5, SCIN, SCN9A, SCPEP1, SCRG1, SCUBE2, SDF2L1, SEC11A, SEC14L2, SEC61A1, SELENON, SEMA3E, SEMA4B, SEMA5A, SERPINA1, SERPINA3, SERPINA5, SERPINB6, SERPINE2, SERPING1, SFRP2, SFRP4, SGK1, SGK3, SGSH, SH2B3, SH3BGRL, SH3BP4, SH3GLB1, SH3KBP1, SHC1, SHC4, SHISA5, SIGLEC10, SIL1, SIPA1, SIPA1L2, SLC11A1, SLC15A3, SLC16A3, SLC22A23, SLC25A37, SLC26A11, SLC2A10, SLC2A5, SLC35F1, SLC39A1, SLC40A1, SLC44A2, SLC44A3, SLC66A3, SLC7A7, SLC9A9, SLCO2A1, SLCO2B1, SLIT2, SLITRK3, SMAD3, SMAD6, SMAP2, SMOC1, SNTG1, SNX22, SNX7, SOCS3, SORCS1, SOWAHC, SOX10, SOX13, SOX2, SOX21, SOX6, SOX8, SP110, SPARC, SPI1, SPOCD1, SPRED1, SPRY1, SPRY4, SPSB1, SRGN, SRPX, SRPX2, SSR4, ST6GAL1, STAB1, STAT1, STAT3, STING1, STK32B, STOM, SUCLG2, SULF1, SULF2, SUSD1, SVIL, SWAP70, SYK, SYNM, SYT17, SYTL2, SYTL4, TAF1C, TAGLN, TAGLN2, TAP1, TAX1BP3, TBC1D14, TBXAS1, TCEA3, TCF12, TCIRG1, TCN2, TCTN1, TENT5A, TFPI, TGFBI, TGFBR2, TGIF1, TGM2, THBS4, TIMP1, TIMP2, TIMP3, TLN1, TLR5, TLR7, TM4SF1, TMCO1, TMED10, TMED5, TMEM100, TMEM119, TMEM123, TMEM132D, TMEM176A, TMEM255A, TMEM43, TMEM54, TMEM8B, TMSB10, TNC, TNF, TNFRSF10B, TNFRSF14, TNFRSF19, TNFRSF1A, TNFRSF21, TNFSF13B, TNIK, TNK2, TNS3, TOX2, TP53I13, TP53I3, TPM1, TPM2, TPP1, TPST1, TRAF3IP2, TRAM2, TRH, TRIM22, TRIM47, TRIOBP, TRIP6, TRPM8, TSC22D4, TSEN34, TSHZ3, TSPAN6, TSPO, TTLL3, TWSG1, TXNDC5, TXNIP, TYK2, TYROBP, UBA7, UBE2L6, UCP2, UNC93B1, VAMP5, VAMP8, VASH1, VASN, VAT1, VCAN, VGF, VGLL4, VIM, VKORC1, VSIG4, VSIR, VWA1, VWA5A, VWF, VXN, WAS, WDR1, WDR6, WIPF1, WLS, WSCD1, XAF1, XPR1, YBX3, ZC3HAV1, ZCCHC24, ZFHX3, ZFP36, ZFP36L1, ZFP36L2, ZMAT3, ZMYND15, ZNF217, ZNF462, ZSWIM4

Column: 40478_2015_266_MOESM4_ESM.xlsx-PAs_v_Cerebellum-Symbol_1
Genes (771): AAK1, ABCA5, ABCG4, ABLIM1, ABLIM2, ABTB1, ABTB3, ACBD7, ACOT7, ACTL6B, ADAM11, ADAP1, ADARB1, ADCY1, ADD3, AFF2, AFF3, AFTPH, AGAP3, AKAP7, ALDH1A1, ALDOC, ALS2, AMER2, AMPH, ANK1, ANK3, ANKRD34A, ANKRD9, ANLN, AP2A2, AP3B2, APLP1, APMAP, ARHGDIG, ARHGEF12, ARHGEF7, ARK2C, ARK2N, ARL3, ARPP21, ART3, ASGR1, ASNS, ASPH, ASPHD1, ASPHD2, ATL2, ATP1B1, ATP2B1, ATP2B2, ATP2B3, ATP4A, ATP5MJ, ATP6V0A1, ATP6V1C1, ATP6V1G2, AUTS2, AVPI1, B3GALNT1, BARHL1, BCAP29, BDNF, BEND6, BEX2, BHLHE22, BICRAL, BRICD5, BRSK1, BRSK2, BSN, BTBD3, BTBD8, BTG1, C14orf132, C2orf15, CA11, CA2, CA4, CA8, CACNA1A, CACNA1G, CACNA1I, CACNA2D2, CACNB2, CACNB3, CACNG2, CADPS, CADPS2, CALB2, CALM1, CALM3, CALN1, CALY, CAMK2B, CAMK2N2, CAMKK2, CAMKV, CAMTA1, CAP2, CAPN3, CARMIL1, CBLB, CBLN1, CBLN3, CBX7, CCDC136, CCKBR, CCNG2, CCNI, CCP110, CD24, CDH15, CDH18, CDK5R1, CDKN1B, CDKN2D, CDR2L, CDS1, CELF3, CELSR3, CEND1, CEP15, CERK, CHD5, CHGB, CHN1, CHN2, CHRD, CHRNA3, CIPC, CITED2, CKB, CKMT1A, CLCNKA, CLK4, CLSTN3, CLTA, CNDP1, CNOT6, CNST, CNTFR, CNTN2, CNTN6, CNTNAP1, CNTNAP2, CNTNAP4, COL13A1, CORO2A, CORO2B, COX7A1, CPEB3, CPLX1, CPLX2, CPNE6, CRY1, CRY2, CRYM, CSDC2, CUL3, CXXC5, CYCS, CYFIP2, CYP26B1, CYP4X1, DAAM1, DAAM2, DACH1, DACT1, DAO, DBNDD2, DBP, DCLK1, DDIT4L, DHDDS, DHPS, DIP2B, DIPK2A, DIRAS2, DIXDC1, DLG2, DLG4, DNAJA4, DNAJB2, DNAJB6, DNAJC12, DNM1, DNM3, DOC2A, DPF3, DUSP10, DUSP5, DUSP8, DYNC1I1, EBF1, ECPAS, EEF1A2, EFHD1, EFR3A, EHD1, EID2B, EIF4A2, EIF4E3, ELAVL3, ELAVL4, ELK1, ELMO1, ELOVL4, ENO2, ENPP2, EOMES, EPB41, EPB41L3, EPDR1, EPHA4, EPHB1, EPM2AIP1, EPS15, ERICH3, ERMN, ESRRG, ETNPPL, ETV1, EXPH5, FAAH, FAIM2, FAM107B, FAM131A, FAM131C, FAM216A, FAM241B, FAM43B, FAT2, FBXL16, FBXO31, FBXW7, FEN1, FGF12, FGF14, FGF9, FGFR3, FKBP2, FKBP4, FNBP1, FNDC5, FOXN3, FRMPD4, FRRS1L, FRS3, FSTL5, FUT9, FZD7, G3BP2, GABARAPL1, GABBR2, GABRA1, GABRA2, GABRA6, GABRB3, GABRD, GABRG2, GAD2, GADD45G, GALNT9, GARIN5A, GARNL3, GAS7, GCHFR, GDAP1, GDF10, GFOD1, GFOD2, GGH, GJB6, GJC2, GLCE, GLRA2, GLS, GLS2, GNA11, GNAO1, GNB5, GNG3, GOLGA7B, GOT1, GOT2, GPR137C, GPR22, GPR37, GPR83, GPRASP2, GPRC5C, GRIN1, GRIN2C, GRM1, GRM3, GRM4, GRPEL2, GSE1, H2AC25, H2AZ1, H4C3, HAGH, HAPLN4, HERC3, HES5, HK1, HMGCLL1, HNRNPDL, HNRNPU, HOMER3, HOOK1, HPCAL1, HPCAL4, HPRT1, HSD17B6, HYCC2, HYLS1, IDH3A, IDNK, IL16, INA, ING3, INPP5J, INSIG1, INSM1, IPCEF1, ISLR2, ITPKA, ITPR1, JADE1, JARID2, JPH1, JPH3, KBTBD11, KCNA1, KCNAB1, KCND2, KCNIP4, KCNJ12, KCNJ6, KCNK1, KCNK12, KCNN2, KCNQ2, KCNT1, KCTD2, KCTD6, KCTD8, KIAA0319, KIAA0513, KIAA1549L, KIF1A, KIF1B, KIF21A, KIF5C, KIFC2, KIT, KLC1, KLF11, KLF9, KLHL3, KLK6, KNDC1, KRT222, L1CAM, LAMP5, LANCL1, LARP6, LCOR, LDAF1, LGI1, LHFPL4, LHX1, LIN7B, LINGO4, LRCH1, LRRC26, LRRC3B, LURAP1L, LY6E, MADD, MAG, MAGEE1, MAL, MAL2, MAP1LC3A, MAP1LC3B, MAP3K9, MAP4, MAP6D1, MAP7, MAP7D2, MAPK8IP2, MAPK8IP3, MAPK9, MAPT, MAST1, MAT2B, MATCAP2, MBNL2, MBP, MCU, MDGA1, MEF2D, MEIS1, MICAL2, MICU3, MINAR1, MLLT11, MMP24, MOAP1, MOBP, MPP2, MPP3, MRAP2, MTCL1, MTCL2, MTMR4, MTMR7, MTMR9, MTURN, MTUS1, MXD4, MYO5C, MYRIP, MYT1L, NAP1L2, NAP1L3, NAP1L5, NAPB, NAV3, NBEA, NCDN, NCOA7, NCS1, NDEL1, NDP, NDRG2, NDRG3, NDRG4, NDST3, NECAP1, NEDD4L, NEFH, NEFM, NEUROD1, NEUROD2, NEUROG2, NIPAL3, NKX6-2, NMNAT2, NMT2, NOL4, NPTN, NPTX1, NR1D2, NREP, NRIP2, NRIP3, NRN1, NRXN1, NRXN3, NSF, NSG1, NTF3, NUAK1, OGDHL, OLFM1, OLFM3, OPALIN, OSBP2, OSBPL2, OTX2, PACSIN1, PAK1, PAK5, PANK1, PANX2, PARD6A, PATJ, PAX6, PAXIP1, PC, PCBP3, PCP2, PCP4, PDE1A, PDIA2, PDS5B, PDXP, PDZD4, PDZK1, PENK, PER2, PER3, PGAM2, PGBD5, PHIP, PHTF1, PHYHIP, PI4KA, PIP4P2, PIP5K1C, PISD, PITHD1, PITPNM1, PKIA, PKIB, PLA2G4C, PLCB4, PLCH1, PLCH2, PLCL2, PLCXD3, PLP1, PNCK, PNMA3, POLB, POLR1D, POLR2I, PPA1, PPFIA4, PPIP5K1, PPM1B, PPM1E, PPM1H, PPP1R13B, PPP1R14A, PPP1R17, PPP1R1B, PPP1R3F, PPP2R2C, PPP2R5B, PPP3CA, PPP3CB, PPP3R1, PRDM8, PRDX5, PREPL, PRKCE, PRKCZ, PRNP, PRRT2, PRSS3, PSD3, PTCHD1, PTPN20, PTPRD, PTPRN, PTPRR, PURB, PVALB, QDPR, RAB11FIP4, RAB11FIP5, RAB26, RAB33B, RAB37, RAB6B, RAB9B, RALGAPA1, RALGPS1, RALYL, RAP1GAP, RAP1GAP2, RASGRP1, RASL11B, RASSF7, RBFOX1, RBFOX2, RCAN2, RELN, RFX7, RGS7, RGS7BP, RIMS1, RIMS3, RIMS4, RIPPLY2, RNF146, RNF41, ROGDI, RPL17, RPL21, RPRML, RPS23, RPS6KA5, RSBN1, RTN1, RTN4, RTN4R, RUNDC3A, RUNDC3B, RUNX1T1, RWDD1, RYR2, S1PR5, SAMD14, SBK1, SCAMP5, SCGN, SCN1B, SCN2A, SCN2B, SCOC, SEC62, SERPINI1, SEZ6, SEZ6L2, SFRP1, SGPP2, SGSM1, SH3GL2, SH3GL3, SH3PXD2A, SHANK2, SHANK3, SHF, SHROOM3, SLC12A2, SLC12A5, SLC17A7, SLC1A3, SLC1A6, SLC25A12, SLC25A22, SLC25A4, SLC2A3, SLC31A2, SLC35B4, SLC35F4, SLC35G2, SLC36A4, SLC38A1, SLC5A11, SLC6A15, SLC6A17, SLC8A2, SLF1, SLITRK4, SMARCD2, SMC1A, SMG1, SNAP25, SNAP91, SNCA, SNCAIP, SNCB, SNCG, SNRK, SNRPN, SNU13, SNURF, SNX25, SOCS5, SOWAHA, SPHKAP, SPINT2, SPIRE2, SPTBN4, SRGAP2, SRGAP3, SRPK1, SRRM4, SS18L1, SSX2IP, ST18, ST8SIA3, STMN2, STMN4, STOX2, STX1A, STXBP1, SUCLA2, SULT4A1, SV2B, SVEP1, SVOP, SYBU, SYN1, SYN2, SYNGR1, SYNGR3, SYNPR, SYP, SYT1, SYT13, SYT4, SYT7, TAGLN3, TBC1D9, TBPL1, TCEAL7, TEF, TERF2IP, TFAP2A, TFAP2B, THOC3, TIAM1, TLE5, TLL1, TMCC2, TMEM130, TMEM144, TMEM145, TMEM151A, TMEM178A, TMEM35A, TMEM51, TMEM59L, TMEM74, TMEM98, TNFRSF25, TPD52, TPMT, TPRG1L, TPRN, TRIM2, TRIM37, TRIM46, TRIM9, TSPAN18, TSPAN5, TSPAN9, TSPYL1, TTC9B, TUBA4A, TUBB2A, UBA52, UBASH3B, UBE2J1, UCHL5, ULK1, UNC13C, UNC5A, UNCX, UQCRH, VAMP2, VAPA, VDAC3, VIPR1, VSIG8, VSNL1, WAC, WASF3, WDR33, XKR4, XKR6, YEATS4, YPEL2, YPEL4, YWHAH, ZC2HC1A, ZCCHC12, ZCWPW1, ZFAND5, ZFPM2, ZFYVE21, ZIC1, ZIC2, ZIC3, ZIC4, ZNF385B, ZNF521, ZNF536, ZNF540, ZNF653, ZP2, ZSCAN31, ZYG11B

Column: 40478_2015_266_MOESM4_ESM.xlsx-GBM-Symbol
Genes (178): ACKR3, ACTL6A, ADGRG1, AEBP1, ANTXR2, ANXA5, ASCC2, ASPM, ATRAID, BARD1, BAZ1A, BNIP2, BRMS1, CALD1, CASP2, CASP6, CCDC14, CCDC50, CCNB2, CD44, CDC45, CDCA5, CDH11, CDK2, CDK4, CENPK, CENPM, CENPW, CHST3, CKLF, CKS2, CMTM3, CNIH4, COL18A1, COL5A2, COMMD2, COPB2, CREB3L2, DDX39A, DPYSL3, DYNLT1, ECT2, EIF4A1, EIF4A3, EML4, ENTR1, ERAP2, FAM111A, FANCD2, FBXO5, FCGBP, FSTL1, GATAD2A, GLIPR2, GLIS3, GNL2, GNL3L, HDAC1, HES4, HFE, HMG20B, HMGN1, ID3, IGF2BP3, IGFBP3, IL10RB, IL13RA2, INHBB, INPPL1, KIFC1, KNTC1, KRTCAP2, LAMB2, LAMC1, LIMS1, LRRCC1, MAPRE1, MCL1, MCM2, MCM3, MCM6, MDK, MELK, MGME1, MTMR11, MUC1, MYO1B, NAGK, NBPF11, NCAPG, NDC80, NOX4, NUDT5, NUP160, NUP37, NUSAP1, PABPC1, PALLD, PARP4, PBK, PCLAF, PDGFRB, PHACTR4, PLSCR3, POLQ, PPM1G, PRC1, PRDX4, PROM1, PSME4, PTBP1, PTGFRN, PTTG1, PUM3, PXDN, RAB31, RAB3IL1, RBBP8, RBMS1, RBP1, RCC2, RCN1, RGMA, RHOQ, RIN2, RPAIN, RPLP1, S100A10, SEC11A, SEC61B, SELENON, SH3BP4, SLC25A39, SLC2A10, SMC4, SOWAHC, SOX2, SRBD1, SRRT, STIL, STK36, SULF2, SVIL, TCTN1, TGFBI, TGIF1, TIAL1, TIMELESS, TMX1, TNC, TNFRSF10B, TOP2A, TP53I13, TRAM2, TRIM24, TRIP13, TSEN34, TSKU, TSPAN6, TSPO, TTK, TUBB6, TXLNA, TXNDC17, TYMS, UBE2C, UGGT1, UHRF1, VCL, VIM, WDR1, WEE1, WLS, XPR1, YBX1, ZC3HAV1, ZFP36L1, ZFP36L2
